Source: Rummagene, which extracts columns of genes from supplementary tables. Genes are given as human symbols even where the study used another organism, and not in the table's order.

Genes (13): SKA2, GC, GPLD1, TTYH3, SPP1, TTC36, HSD17B13, CXCL2, UHRF1, ALDOB, SLC1A5, HEY1, CDC20
Column: ijgm-14-9419.nxml--Gene
Caption: “hepatoblastoma,” “liver cancer,” and “cancer.” The top three genes were SPP1, UHRF1, and HEY1 (**Table 2**)  Correlation Between Genes and DiseaseSPP1UHRF1HEY1CDC20SLC1A5GCCXCL2ALDOBHSD17B13TTC36GPLD1SKA2TTYH3

Paper: PMC8664605
